Source: Rummagene, which extracts columns of genes from supplementary tables. Genes are given as human symbols even where the study used another organism, and not in the table's order.

Genes (23): BCL3 BNIP3 CCN1 CCND2 CD24 CD36 CDH1 CDKN2A CDKN2B CDT1 CKAP2 CTNNB1 DPP4 ICAM1 MAP3K8 PAK2 PDCD5 PLAU PPM1D RASSF4 RCC1 RGCC TP53INP1
Column: oncotarget-06-20252.nxml--Gene
Caption: compared to identify the pathways that might be altered by BCL6B. A total of 55**3**  Stable expression of BCL6B in HepG2 cells promotes pathways that impair cell-cycle progression, activate cell death and inhibit cell migrationRegulators of cell-cycle progressionCDT1RASSF4C13orf15CCND2CDKN2ACDKN2BCKAP2MAP3K8PPM1DRCC1Regulators of migration and adhesionCDH1CYR61DPP4ICAM1CEACAMPLAUCD36Regulators of apoptosis and cell deathBCL3BNIP3TP53INP1CD24PAK2PDCD5CTNNB1

Paper: PMC4653002
